Paper: PMC4506602
Source: Rummagene, which extracts columns of genes from supplementary tables. Genes are given as human symbols even where the study used another organism, and not in the table's order.

Column: 13020_2015_51_MOESM2_ESM.xlsx-all_interaction-2656-DHCR24
Genes (1039): ABAT, ABCA1, ABCA7, ABCB1, ABCC1, ABCC2, ABCD1, ABCG1, ABCG2, ABCG5, ABCG8, ABL1, ACACA, ACACB, ACAD9, ACADM, ACADS, ACADVL, ACAT1, ACBD4, ACBD5, ACHE, ACLY, ACO1, ACO2, ACOT1, ACOT13, ACOT2, ACOT4, ACOT7, ACOX3, ACP1, ACP2, ACP3, ACP4, ACP5, ACP6, ACP7, ACSBG1, ACSBG2, ACSL1, ACSL3, ACSL4, ACSL5, ACSL6, ACVR2B, ADA, ADA2, ADAMTS3, ADAMTS4, ADAT3, ADCY5, ADH1A, ADH1B, ADI1, ADK, ADORA1, ADORA2A, ADORA2B, ADORA3, ADRA1A, ADRA1D, ADRA2B, ADRA2C, ADSL, AGMO, AGO2, AGPS, AGT, AGTR2, AHCY, AHR, AIMP1, AKR1A1, AKR1B1, AKR1B10, AKR1C2, AKR1D1, AKT1, ALB, ALDH1A3, ALDH1B1, ALDH2, ALDH3A1, ALDH3A2, ALDH3B1, ALDH3B2, ALDH5A1, ALDH7A1, ALDH8A1, ALDH9A1, ALKBH2, ALKBH3, ALOX12, ALOX15, ALOX5, ALOX5AP, ALPG, ALPI, ALPL, ALPP, ANG, ANGPTL4, AOC2, AOC3, AOX1, AP1B1, AP4B1, AP4E1, AP4M1, AP4S1, APOA1, APOA2, APOB, APOD, APOE, APOM, APP, APRT, AQP2, AR, ARF1, ARF3, ARF5, ARF6, ARFGEF2, ARHGAP27, ARHGEF25, ASAH1, ASL, ASPH, ASS1, ATF4, ATIC, ATM, ATP2A2, ATP5F1A, ATP5F1B, ATP5F1C, AVP, AVPR1B, B2M, B3GAT2, BAK1, BAX, BBOX1, BCHE, BCL2, BDH1, BDKRB2, BDNF, BHMT, BIRC2, BIRC3, BIRC5, BTK, C4BPA, C8G, CA1, CA12, CA14, CA2, CA4, CA6, CALM1, CALM2, CALM3, CASP3, CASP7, CASP8, CASP9, CAT, CAV1, CBR1, CBR3, CCDC85B, CCK, CCKAR, CCL2, CCL25, CCL28, CCL3, CCL4, CCL5, CCN1, CCNB1, CCND1, CD1B, CD1C, CD1D, CD36, CD4, CDH1, CDK1, CDK2, CDK4, CDKN1A, CEPT1, CERK, CERT1, CES1, CES2, CES3, CES4A, CES5A, CETN2, CETP, CFTR, CHAT, CHEK1, CHFR, CHPT1, CHRM4, CHRNA2, CHRNA3, CHRNA4, CHRNA5, CHRNB2, CHRNB4, CHUK, CLDN4, CLYBL, CNDP2, CNR1, CNR2, CNTN1, CNTNAP1, COASY, COG5, COL1A2, COMT, COPB1, CPB1, CPT1A, CPT2, CREBBP, CRP, CS, CSF2, CSN1S1, CSN3, CSNK2A1, CSNK2A2, CTDSP1, CTNNBIP1, CTSE, CUL2, CXCL1, CXCL10, CXCL16, CXCL8, CXCL9, CYB5A, CYP19A1, CYP1A1, CYP1A2, CYP1B1, CYP2A13, CYP2A6, CYP2B6, CYP2C19, CYP2C8, CYP2C9, CYP2D6, CYP2D7, CYP2E1, CYP2J2, CYP2S1, CYP2U1, CYP2W1, CYP3A4, CYP3A43, CYP3A5, CYP3A7, CYP4A11, CYP4B1, CYP4X1, CYP4Z1, CYP7A1, CYSLTR1, CYTH1, CYTH2, DBI, DDC, DDIT3, DDX39B, DECR1, DGAT2, DHCR7, DHRS4, DHTKD1, DIO2, DLD, DLST, DNMT1, DRD2, DRD3, DRD4, EBP, ECI2, EDN1, EDN2, EDN3, EDNRA, EGFR, EGLN1, EGLN2, EGLN3, EIF2AK3, EIF4EBP1, ELAVL1, ELOC, ELOVL1, ELOVL6, EMP2, ENPP7, EP300, EPAS1, EPOR, EPRS1, EPX, ERBB2, ERN1, ERVFRD-1, ERVW-1, ESD, ESR1, ESR2, F11R, F2, F2RL1, FAAH, FAAH2, FABP1, FABP2, FABP3, FABP4, FABP5, FABP7, FADS1, FADS2, FAR1, FAR2, FASN, FDFT1, FFAR1, FFAR2, FFAR4, FGFBP2, FH, FKBP1A, FKBP1C, FLOT1, FMO1, FMO2, FMO3, FMO4, FN1, FOS, FOSB, FPR2, FUCA1, FUCA2, FURIN, FYN, FZD5, FZD8, G6PC1, GAD2, GAST, GBA1, GBF1, GCC1, GCC2, GCG, GCGR, GDE1, GDNF, GDPD1, GDPD2, GDPD4, GDPD5, GHRH, GHRL, GIP, GJA1, GLRA1, GLTP, GM2A, GMNN, GNA14, GNAI1, GNAI2, GNAI3, GNB1, GNMT, GNPAT, GOLGA2, GOLGA3, GOLPH3, GP1BA, GPAM, GPBAR1, GPCPD1, GPI, GPR132, GPR55, GRB2, GRK2, GRK5, GRP, GRPR, GSK3B, GSN, GSTA1, GSTM1, GSTP1, GUCA1A, GUSB, H2AX, H6PD, HACL1, HADHA, HADHB, HAL, HBA2, HBB, HCAR2, HCK, HCRTR1, HCRTR2, HDAC3, HDAC6, HDAC9, HGS, HIBCH, HIF1A, HIF1AN, HIF3A, HK1, HLA-A, HLA-B, HLA-C, HLA-DOB, HMGCR, HMGCS2, HMOX1, HMSD, HNF4A, HNF4G, HPRT1, HRAS, HRH1, HRH2, HS3ST3A1, HSD11B1, HSD11B2, HSD17B10, HSD17B2, HSD17B3, HSP90AA1, HSPA1A, HSPA1B, HSPA4, HSPD1, HTR1A, HTR1B, HTR1D, HTR1E, HTR2A, HTR2B, HTR2C, IAH1, ICAM1, IDH2, IDH3A, IDH3B, IDH3G, IDO1, IFNAR1, IFNB1, IGF1, IGF1R, IGFBP3, IGK, IL12A, IL12B, IL17A, IL1A, IL1B, IL1RN, IL2, IL4I1, IL5, IL6, INMT, INS, INSIG1, IQSEC1, ISG15, ITGA2B, ITPR1, ITPR3, JAK1, JAK2, JAK3, JMJD6, JUN, KARS1, KCNA5, KDELR1, KDELR2, KDM2A, KDM2B, KISS1, KL, KNG1, KRAS, KRT1, LAMTOR5, LARS1, LCAT, LCK, LCN1, LCN2, LCN9, LDLR, LHFPL5, LIAS, LIPC, LIPE, LIPT1, LIPT2, LMAN1, LNPEP, LOX, LPA, LPAR1, LPAR2, LPAR3, LPAR4, LPAR6, LPCAT1, LPCAT2, LPCAT4, LPL, LPO, LSM1, LSM12, LSM2, LSM3, LSM4, LSM5, LSM6, LSM7, LSS, LTA4H, LTB4R2, LTC4S, LY96, LYPLA1, LYZ, MAOA, MAOB, MAP3K8, MAPDA, MAPK1, MAPK10, MAPK14, MAPK3, MAPK8, MAPK9, MARS2, MAT1A, MAT2A, MAT2B, MAVS, MB, MBOAT2, MBOAT4, MBP, MDH1, MDH2, MDM2, ME1, MED1, MED15, MED25, MEF2A, MET, METAP2, MIF, MKS1, MLH1, MLN, MMP1, MMP13, MMP2, MMP7, MMP9, MOG, MPO, MRI1, MSH2, MSRA, MT-CYB, MTAP, MTHFD1, MTHFD1L, MTHFR, MTOR, MTR, MUC1, MUC5B, MUTYH, NAA38, NAGA, NAPRT, NAT2, NCOA1, NCOA6, NCOR1, NCOR2, NFAT5, NFATC3, NFE2L2, NFE2L3, NFKB1, NFKBIA, NFKBIB, NGF, NGFR, NMB, NMS, NMT1, NMT2, NOS1, NOS2, NOS3, NOX4, NPB, NPBWR1, NPBWR2, NPC1, NPC1L1, NPS, NPSR1, NPW, NPY, NPY1R, NQO1, NR1H2, NR1H3, NR1I2, NR1I3, NR3C1, NSDHL, NT5E, NTF3, NTRK2, NTS, NTSR1, ODC1, OGDH, OGDHL, OGG1, OPLAH, OPN4, OPRK1, OPRM1, OR1G1, OR6A2, OTC, OXCT1, OXCT2, OXER1, OXSM, P2RY4, PAEP, PAH, PANK1, PANK2, PANK3, PANK4, PAPSS1, PARG, PARP1, PAX4, PCLAF, PCSK1, PCSK5, PCSK6, PCYT2, PDE5A, PDHA1, PDIA3, PDLIM7, PDZD4, PECR, PEMT, PGF, PIGG, PIK3CA, PIK3CB, PIM1, PITPNB, PITX1, PITX2, PITX3, PKIA, PKM, PKN1, PLA2G10, PLA2G1B, PLA2G2A, PLA2G2D, PLA2G2E, PLA2G2F, PLA2G3, PLA2G4A, PLA2G4C, PLA2G4D, PLA2G4E, PLA2G4F, PLA2G5, PLA2G6, PLAAT3, PLAT, PLAU, PLB1, PLBD1, PLCB1, PLCB2, PLCB3, PLCB4, PLD1, PLD2, PLD3, PLD4, PLD6, PLEKHA1, PLIN2, PLN, PLPP6, PMP2, PNLIP, PNMT, PNP, PNPLA8, PNPT1, POMC, PON1, PON2, PON3, PPARA, PPARD, PPARG, PPARGC1A, PPCDC, PPCS, PPIA, PPME1, PPP1R1B, PPP3CA, PPP3CB, PPP3CC, PPP3R1, PPP3R2, PPT1, PPT2, PRB2, PRB3, PRB4, PRDX1, PRDX2, PRDX3, PRDX4, PRDX5, PRDX6, PRF1, PRH1, PRH2, PRKACA, PRKACB, PRKCD, PRKCE, PRKCI, PRKCZ, PRKDC, PRKG1, PRL, PRNP, PRSS1, PSMB11, PSMC6, PSMD13, PSMD14, PTAFR, PTDSS1, PTER, PTGDR2, PTGDS, PTGES, PTGFR, PTGIR, PTGIS, PTGS1, PTGS2, PTH, PTK2, PTK2B, PTPN1, PTPRG, PVR, PXYLP1, PYGL, PYGM, PYY, QRFP, QRFPR, QSOX1, RAB1B, RAN, RAP2B, RARA, RARB, RARG, RB1, RBM28, RBP4, RCVRN, RDH12, RELA, REN, RGS1, RGS10, RGS14, RGS18, RGS4, RGS6, RGS7, RHO, RNASE1, RNASE3, RORA, RORB, RPS27A, RPS6KA1, RPS6KA2, RPS6KA3, RSF1, RXFP4, RXRA, RYR1, RYR2, RYR3, SAR1A, SC5D, SCD, SCD5, SCN4A, SCNN1A, SCNN1G, SDHA, SDHB, SDHC, SDHD, SEC11A, SEC11C, SEC14L2, SEC14L3, SELE, SELP, SERPINC1, SERPINE1, SF3B1, SF3B6, SGMS1, SGMS2, SGPL1, SHBG, SHMT1, SIRT1, SLC10A2, SLC13A2, SLC13A3, SLC13A5, SLC16A7, SLC19A1, SLC19A2, SLC19A3, SLC22A1, SLC22A11, SLC22A2, SLC22A5, SLC22A6, SLC22A8, SLC27A1, SLC27A2, SLC27A4, SLC27A6, SLC29A2, SLC29A3, SLC2A1, SLC2A2, SLC3A2, SLC43A1, SLC43A2, SLC5A2, SLC5A6, SLC5A8, SLC6A14, SLC6A15, SLC6A18, SLC6A19, SLC6A3, SLC6A4, SLC7A5, SLC7A8, SLCO1B1, SMPD1, SMPD2, SMPD3, SMPD4, SNAPC4, SNRPB, SNRPD2, SNRPF, SNRPN, SOAT1, SOD2, SP7, SPAM1, SPATA13, SPCS1, SPCS2, SPCS3, SPTLC1, SPTLC2, SQLE, SRC, SRD5A1, SRD5A2, SREBF2, SRPK1, SRPK2, SRPK3, SST, STAT1, STAT3, STAT5B, STEAP3, STK17B, STK24, STS, STX10, STX8, SUCLA2, SUCLG1, SUCLG2, SULT1A1, SULT1A2, SULT1C3, SULT2B1, TAAR1, TAC1, TACR1, TACR2, TACR3, TAT, TBK1, TBXA2R, TERT, TF, TGOLN2, TGS1, TH, THRB, THTPA, TIMP2, TJP2, TKT, TKTL1, TLR4, TLR5, TM7SF2, TMLHE, TNF, TNFRSF10B, TNFRSF11B, TNFSF13B, TOP1, TOP2A, TP53, TPK1, TPO, TRAPPC3, TRH, TRPA1, TRPM8, TRPV1, TRPV3, TSPO, TTR, TYR, UBA52, UBB, UBC, UCK2, UCP2, UGT1A1, UGT1A10, UGT1A3, UGT1A4, UGT1A6, UGT1A7, UGT1A8, UGT1A9, UGT2B4, UGT2B7, UGT3A1, UPP2, USO1, UTS2B, UTS2R, VAMP3, VEGFA, VHL, VLDLR, VNN1, VNN2, XCL1, XCL2, XDH, XPNPEP1, XRN1, YAP1, ZDHHC3, ZRANB2

Column: 13020_2015_51_MOESM2_ESM.xlsx-remove_overlapped-1963-LHFPL5
Genes (1039): ABAT, ABCA1, ABCA7, ABCB1, ABCC1, ABCC2, ABCD1, ABCG1, ABCG2, ABCG5, ABCG8, ABL1, ACACA, ACACB, ACAD9, ACADM, ACADS, ACADVL, ACAT1, ACBD4, ACBD5, ACHE, ACLY, ACO1, ACO2, ACOT1, ACOT13, ACOT2, ACOT4, ACOT7, ACOX3, ACP1, ACP2, ACP3, ACP4, ACP5, ACP6, ACP7, ACSBG1, ACSBG2, ACSL1, ACSL3, ACSL4, ACSL5, ACSL6, ACVR2B, ADA, ADA2, ADAMTS3, ADAMTS4, ADAT3, ADCY5, ADH1A, ADH1B, ADI1, ADK, ADORA1, ADORA2A, ADORA2B, ADORA3, ADRA1A, ADRA1D, ADRA2B, ADRA2C, ADSL, AGMO, AGO2, AGPS, AGT, AGTR2, AHCY, AHR, AIMP1, AKR1A1, AKR1B1, AKR1B10, AKR1C2, AKR1D1, AKT1, ALB, ALDH1A3, ALDH1B1, ALDH2, ALDH3A1, ALDH3A2, ALDH3B1, ALDH3B2, ALDH5A1, ALDH7A1, ALDH8A1, ALDH9A1, ALKBH2, ALKBH3, ALOX12, ALOX15, ALOX5, ALOX5AP, ALPG, ALPI, ALPL, ALPP, ANG, ANGPTL4, AOC2, AOC3, AOX1, AP1B1, AP4B1, AP4E1, AP4M1, AP4S1, APOA1, APOA2, APOB, APOD, APOE, APOM, APP, APRT, AQP2, AR, ARF1, ARF3, ARF5, ARF6, ARFGEF2, ARHGAP27, ARHGEF25, ASAH1, ASL, ASPH, ASS1, ATF4, ATIC, ATM, ATP2A2, ATP5F1A, ATP5F1B, ATP5F1C, AVP, AVPR1B, B2M, B3GAT2, BAK1, BAX, BBOX1, BCHE, BCL2, BDH1, BDKRB2, BDNF, BHMT, BIRC2, BIRC3, BIRC5, BTK, C4BPA, C8G, CA1, CA12, CA14, CA2, CA4, CA6, CALM1, CALM2, CALM3, CASP3, CASP7, CASP8, CASP9, CAT, CAV1, CBR1, CBR3, CCDC85B, CCK, CCKAR, CCL2, CCL25, CCL28, CCL3, CCL4, CCL5, CCN1, CCNB1, CCND1, CD1B, CD1C, CD1D, CD36, CD4, CDH1, CDK1, CDK2, CDK4, CDKN1A, CEPT1, CERK, CERT1, CES1, CES2, CES3, CES4A, CES5A, CETN2, CETP, CFTR, CHAT, CHEK1, CHFR, CHPT1, CHRM4, CHRNA2, CHRNA3, CHRNA4, CHRNA5, CHRNB2, CHRNB4, CHUK, CLDN4, CLYBL, CNDP2, CNR1, CNR2, CNTN1, CNTNAP1, COASY, COG5, COL1A2, COMT, COPB1, CPB1, CPT1A, CPT2, CREBBP, CRP, CS, CSF2, CSN1S1, CSN3, CSNK2A1, CSNK2A2, CTDSP1, CTNNBIP1, CTSE, CUL2, CXCL1, CXCL10, CXCL16, CXCL8, CXCL9, CYB5A, CYP19A1, CYP1A1, CYP1A2, CYP1B1, CYP2A13, CYP2A6, CYP2B6, CYP2C19, CYP2C8, CYP2C9, CYP2D6, CYP2D7, CYP2E1, CYP2J2, CYP2S1, CYP2U1, CYP2W1, CYP3A4, CYP3A43, CYP3A5, CYP3A7, CYP4A11, CYP4B1, CYP4X1, CYP4Z1, CYP7A1, CYSLTR1, CYTH1, CYTH2, DBI, DDC, DDIT3, DDX39B, DECR1, DGAT2, DHCR24, DHCR7, DHRS4, DHTKD1, DIO2, DLD, DLST, DNMT1, DRD2, DRD3, DRD4, EBP, ECI2, EDN1, EDN2, EDN3, EDNRA, EGFR, EGLN1, EGLN2, EGLN3, EIF2AK3, EIF4EBP1, ELAVL1, ELOC, ELOVL1, ELOVL6, EMP2, ENPP7, EP300, EPAS1, EPOR, EPRS1, EPX, ERBB2, ERN1, ERVFRD-1, ERVW-1, ESD, ESR1, ESR2, F11R, F2, F2RL1, FAAH, FAAH2, FABP1, FABP2, FABP3, FABP4, FABP5, FABP7, FADS1, FADS2, FAR1, FAR2, FASN, FDFT1, FFAR1, FFAR2, FFAR4, FGFBP2, FH, FKBP1A, FKBP1C, FLOT1, FMO1, FMO2, FMO3, FMO4, FN1, FOS, FOSB, FPR2, FUCA1, FUCA2, FURIN, FYN, FZD5, FZD8, G6PC1, GAD2, GAST, GBA1, GBF1, GCC1, GCC2, GCG, GCGR, GDE1, GDNF, GDPD1, GDPD2, GDPD4, GDPD5, GHRH, GHRL, GIP, GJA1, GLRA1, GLTP, GM2A, GMNN, GNA14, GNAI1, GNAI2, GNAI3, GNB1, GNMT, GNPAT, GOLGA2, GOLGA3, GOLPH3, GP1BA, GPAM, GPBAR1, GPCPD1, GPI, GPR132, GPR55, GRB2, GRK2, GRK5, GRP, GRPR, GSK3B, GSN, GSTA1, GSTM1, GSTP1, GUCA1A, GUSB, H2AX, H6PD, HACL1, HADHA, HADHB, HAL, HBA2, HBB, HCAR2, HCK, HCRTR1, HCRTR2, HDAC3, HDAC6, HDAC9, HGS, HIBCH, HIF1A, HIF1AN, HIF3A, HK1, HLA-A, HLA-B, HLA-C, HLA-DOB, HMGCR, HMGCS2, HMOX1, HMSD, HNF4A, HNF4G, HPRT1, HRAS, HRH1, HRH2, HS3ST3A1, HSD11B1, HSD11B2, HSD17B10, HSD17B2, HSD17B3, HSP90AA1, HSPA1A, HSPA1B, HSPA4, HSPD1, HTR1A, HTR1B, HTR1D, HTR1E, HTR2A, HTR2B, HTR2C, IAH1, ICAM1, IDH2, IDH3A, IDH3B, IDH3G, IDO1, IFNAR1, IFNB1, IGF1, IGF1R, IGFBP3, IGK, IL12A, IL12B, IL17A, IL1A, IL1B, IL1RN, IL2, IL4I1, IL5, IL6, INMT, INS, INSIG1, IQSEC1, ISG15, ITGA2B, ITPR1, ITPR3, JAK1, JAK2, JAK3, JMJD6, JUN, KARS1, KCNA5, KDELR1, KDELR2, KDM2A, KDM2B, KISS1, KL, KNG1, KRAS, KRT1, LAMTOR5, LARS1, LCAT, LCK, LCN1, LCN2, LCN9, LDLR, LIAS, LIPC, LIPE, LIPT1, LIPT2, LMAN1, LNPEP, LOX, LPA, LPAR1, LPAR2, LPAR3, LPAR4, LPAR6, LPCAT1, LPCAT2, LPCAT4, LPL, LPO, LSM1, LSM12, LSM2, LSM3, LSM4, LSM5, LSM6, LSM7, LSS, LTA4H, LTB4R2, LTC4S, LY96, LYPLA1, LYZ, MAOA, MAOB, MAP3K8, MAPDA, MAPK1, MAPK10, MAPK14, MAPK3, MAPK8, MAPK9, MARS2, MAT1A, MAT2A, MAT2B, MAVS, MB, MBOAT2, MBOAT4, MBP, MDH1, MDH2, MDM2, ME1, MED1, MED15, MED25, MEF2A, MET, METAP2, MIF, MKS1, MLH1, MLN, MMP1, MMP13, MMP2, MMP7, MMP9, MOG, MPO, MRI1, MSH2, MSRA, MT-CYB, MTAP, MTHFD1, MTHFD1L, MTHFR, MTOR, MTR, MUC1, MUC5B, MUTYH, NAA38, NAGA, NAPRT, NAT2, NCOA1, NCOA6, NCOR1, NCOR2, NFAT5, NFATC3, NFE2L2, NFE2L3, NFKB1, NFKBIA, NFKBIB, NGF, NGFR, NMB, NMS, NMT1, NMT2, NOS1, NOS2, NOS3, NOX4, NPB, NPBWR1, NPBWR2, NPC1, NPC1L1, NPS, NPSR1, NPW, NPY, NPY1R, NQO1, NR1H2, NR1H3, NR1I2, NR1I3, NR3C1, NSDHL, NT5E, NTF3, NTRK2, NTS, NTSR1, ODC1, OGDH, OGDHL, OGG1, OPLAH, OPN4, OPRK1, OPRM1, OR1G1, OR6A2, OTC, OXCT1, OXCT2, OXER1, OXSM, P2RY4, PAEP, PAH, PANK1, PANK2, PANK3, PANK4, PAPSS1, PARG, PARP1, PAX4, PCLAF, PCSK1, PCSK5, PCSK6, PCYT2, PDE5A, PDHA1, PDIA3, PDLIM7, PDZD4, PECR, PEMT, PGF, PIGG, PIK3CA, PIK3CB, PIM1, PITPNB, PITX1, PITX2, PITX3, PKIA, PKM, PKN1, PLA2G10, PLA2G1B, PLA2G2A, PLA2G2D, PLA2G2E, PLA2G2F, PLA2G3, PLA2G4A, PLA2G4C, PLA2G4D, PLA2G4E, PLA2G4F, PLA2G5, PLA2G6, PLAAT3, PLAT, PLAU, PLB1, PLBD1, PLCB1, PLCB2, PLCB3, PLCB4, PLD1, PLD2, PLD3, PLD4, PLD6, PLEKHA1, PLIN2, PLN, PLPP6, PMP2, PNLIP, PNMT, PNP, PNPLA8, PNPT1, POMC, PON1, PON2, PON3, PPARA, PPARD, PPARG, PPARGC1A, PPCDC, PPCS, PPIA, PPME1, PPP1R1B, PPP3CA, PPP3CB, PPP3CC, PPP3R1, PPP3R2, PPT1, PPT2, PRB2, PRB3, PRB4, PRDX1, PRDX2, PRDX3, PRDX4, PRDX5, PRDX6, PRF1, PRH1, PRH2, PRKACA, PRKACB, PRKCD, PRKCE, PRKCI, PRKCZ, PRKDC, PRKG1, PRL, PRNP, PRSS1, PSMB11, PSMC6, PSMD13, PSMD14, PTAFR, PTDSS1, PTER, PTGDR2, PTGDS, PTGES, PTGFR, PTGIR, PTGIS, PTGS1, PTGS2, PTH, PTK2, PTK2B, PTPN1, PTPRG, PVR, PXYLP1, PYGL, PYGM, PYY, QRFP, QRFPR, QSOX1, RAB1B, RAN, RAP2B, RARA, RARB, RARG, RB1, RBM28, RBP4, RCVRN, RDH12, RELA, REN, RGS1, RGS10, RGS14, RGS18, RGS4, RGS6, RGS7, RHO, RNASE1, RNASE3, RORA, RORB, RPS27A, RPS6KA1, RPS6KA2, RPS6KA3, RSF1, RXFP4, RXRA, RYR1, RYR2, RYR3, SAR1A, SC5D, SCD, SCD5, SCN4A, SCNN1A, SCNN1G, SDHA, SDHB, SDHC, SDHD, SEC11A, SEC11C, SEC14L2, SEC14L3, SELE, SELP, SERPINC1, SERPINE1, SF3B1, SF3B6, SGMS1, SGMS2, SGPL1, SHBG, SHMT1, SIRT1, SLC10A2, SLC13A2, SLC13A3, SLC13A5, SLC16A7, SLC19A1, SLC19A2, SLC19A3, SLC22A1, SLC22A11, SLC22A2, SLC22A5, SLC22A6, SLC22A8, SLC27A1, SLC27A2, SLC27A4, SLC27A6, SLC29A2, SLC29A3, SLC2A1, SLC2A2, SLC3A2, SLC43A1, SLC43A2, SLC5A2, SLC5A6, SLC5A8, SLC6A14, SLC6A15, SLC6A18, SLC6A19, SLC6A3, SLC6A4, SLC7A5, SLC7A8, SLCO1B1, SMPD1, SMPD2, SMPD3, SMPD4, SNAPC4, SNRPB, SNRPD2, SNRPF, SNRPN, SOAT1, SOD2, SP7, SPAM1, SPATA13, SPCS1, SPCS2, SPCS3, SPTLC1, SPTLC2, SQLE, SRC, SRD5A1, SRD5A2, SREBF2, SRPK1, SRPK2, SRPK3, SST, STAT1, STAT3, STAT5B, STEAP3, STK17B, STK24, STS, STX10, STX8, SUCLA2, SUCLG1, SUCLG2, SULT1A1, SULT1A2, SULT1C3, SULT2B1, TAAR1, TAC1, TACR1, TACR2, TACR3, TAT, TBK1, TBXA2R, TERT, TF, TGOLN2, TGS1, TH, THRB, THTPA, TIMP2, TJP2, TKT, TKTL1, TLR4, TLR5, TM7SF2, TMLHE, TNF, TNFRSF10B, TNFRSF11B, TNFSF13B, TOP1, TOP2A, TP53, TPK1, TPO, TRAPPC3, TRH, TRPA1, TRPM8, TRPV1, TRPV3, TSPO, TTR, TYR, UBA52, UBB, UBC, UCK2, UCP2, UGT1A1, UGT1A10, UGT1A3, UGT1A4, UGT1A6, UGT1A7, UGT1A8, UGT1A9, UGT2B4, UGT2B7, UGT3A1, UPP2, USO1, UTS2B, UTS2R, VAMP3, VEGFA, VHL, VLDLR, VNN1, VNN2, XCL1, XCL2, XDH, XPNPEP1, XRN1, YAP1, ZDHHC3, ZRANB2

Column: 13020_2015_51_MOESM2_ESM.xlsx-score_above_0_5-1824-CA2
Genes (967): ABAT, ABCA1, ABCA7, ABCB1, ABCC1, ABCC2, ABCD1, ABCG1, ABCG2, ABCG5, ABCG8, ABL1, ACACA, ACACB, ACAD9, ACADM, ACADS, ACADVL, ACAT1, ACBD4, ACBD5, ACHE, ACLY, ACO1, ACO2, ACOT1, ACOT13, ACOT2, ACOT4, ACOT7, ACP1, ACP2, ACP3, ACP4, ACP5, ACP6, ACP7, ACSBG1, ACSBG2, ACSL1, ACSL3, ACSL4, ACSL5, ACSL6, ACVR2B, ADA, ADAMTS3, ADAMTS4, ADAT3, ADCY5, ADH1A, ADH1B, ADI1, ADK, ADORA1, ADORA2A, ADORA2B, ADORA3, ADRA1A, ADRA1D, ADRA2B, ADRA2C, ADSL, AGO2, AGPS, AGT, AGTR2, AHCY, AHR, AIMP1, AKR1A1, AKR1B1, AKR1B10, AKR1C2, AKR1D1, AKT1, ALB, ALDH1A3, ALDH1B1, ALDH2, ALDH3A1, ALDH3A2, ALDH3B1, ALDH3B2, ALDH5A1, ALDH7A1, ALDH8A1, ALDH9A1, ALKBH2, ALKBH3, ALOX12, ALOX15, ALOX5, ALPG, ALPI, ALPL, ALPP, ANG, ANGPTL4, AOC2, AOC3, AOX1, AP1B1, AP4B1, AP4E1, AP4M1, AP4S1, APOA1, APOA2, APOB, APOE, APOM, APP, APRT, AR, ARF1, ARF3, ARF6, ARFGEF2, ARHGAP27, ARHGEF25, ASAH1, ASL, ASPH, ASS1, ATF4, ATIC, ATM, ATP2A2, ATP5F1A, ATP5F1B, ATP5F1C, AVP, AVPR1B, B2M, B3GAT2, BAK1, BAX, BBOX1, BCHE, BCL2, BDH1, BDKRB2, BDNF, BHMT, BIRC2, BIRC3, BIRC5, BTK, C8G, CA1, CA12, CA2, CA4, CALM1, CALM2, CALM3, CASP3, CASP7, CASP8, CASP9, CAT, CAV1, CBR1, CBR3, CCK, CCKAR, CCL2, CCL25, CCL28, CCL3, CCL4, CCL5, CCN1, CCNB1, CCND1, CD1B, CD1C, CD1D, CD36, CD4, CDH1, CDK1, CDK2, CDK4, CDKN1A, CEPT1, CERK, CERT1, CES1, CES2, CES3, CES4A, CES5A, CETP, CFTR, CHAT, CHEK1, CHFR, CHPT1, CHRM4, CHRNA2, CHRNA3, CHRNA4, CHRNA5, CHRNB2, CHRNB4, CHUK, CLDN4, CLYBL, CNDP2, CNR1, CNR2, CNTN1, CNTNAP1, COL1A2, COMT, COPB1, CPB1, CPT1A, CPT2, CREBBP, CRP, CS, CSF2, CSN1S1, CSN3, CSNK2A1, CSNK2A2, CTDSP1, CTNNBIP1, CUL2, CXCL1, CXCL10, CXCL16, CXCL8, CXCL9, CYB5A, CYP19A1, CYP1A1, CYP1A2, CYP1B1, CYP2A13, CYP2A6, CYP2B6, CYP2C19, CYP2C8, CYP2C9, CYP2D6, CYP2D7, CYP2E1, CYP2J2, CYP2S1, CYP2U1, CYP2W1, CYP3A4, CYP3A43, CYP3A5, CYP3A7, CYP4A11, CYP4B1, CYP4X1, CYP4Z1, CYP7A1, CYSLTR1, CYTH1, CYTH2, DBI, DDC, DDIT3, DDX39B, DECR1, DGAT2, DHCR24, DHCR7, DHRS4, DHTKD1, DIO2, DLD, DLST, DNMT1, DRD2, DRD3, DRD4, EBP, ECI2, EDN1, EDN2, EDN3, EGFR, EGLN1, EGLN2, EGLN3, EIF2AK3, EIF4EBP1, ELAVL1, ELOC, ELOVL1, ELOVL6, ENPP7, EP300, EPAS1, EPOR, EPRS1, EPX, ERBB2, ERN1, ERVFRD-1, ESD, ESR1, ESR2, F11R, F2, F2RL1, FAAH, FAAH2, FABP1, FABP2, FABP3, FABP4, FABP5, FABP7, FADS1, FADS2, FAR1, FAR2, FASN, FDFT1, FFAR1, FFAR2, FFAR4, FH, FKBP1A, FKBP1C, FLOT1, FMO1, FMO2, FMO3, FMO4, FN1, FOS, FOSB, FPR2, FUCA1, FUCA2, FURIN, FYN, FZD5, FZD8, G6PC1, GAD2, GAST, GBF1, GCC1, GCC2, GCG, GCGR, GDE1, GDNF, GDPD1, GDPD2, GDPD4, GDPD5, GHRH, GHRL, GIP, GJA1, GLRA1, GLTP, GM2A, GMNN, GNA14, GNAI1, GNAI2, GNAI3, GNB1, GNMT, GNPAT, GOLGA2, GOLGA3, GP1BA, GPCPD1, GPI, GPR132, GPR55, GRB2, GRK2, GRK5, GRP, GRPR, GSK3B, GSN, GSTA1, GSTM1, GSTP1, GUCA1A, GUSB, H2AX, H6PD, HACL1, HADHA, HADHB, HBA2, HBB, HCAR2, HCK, HCRTR1, HCRTR2, HDAC3, HDAC6, HDAC9, HGS, HIBCH, HIF1A, HIF1AN, HIF3A, HLA-A, HLA-B, HLA-C, HLA-DOB, HMGCR, HMGCS2, HMOX1, HMSD, HNF4A, HNF4G, HPRT1, HRAS, HRH1, HRH2, HS3ST3A1, HSD11B1, HSD11B2, HSD17B10, HSD17B2, HSD17B3, HSP90AA1, HSPA4, HSPD1, HTR1B, HTR1D, HTR1E, HTR2A, HTR2B, HTR2C, IAH1, ICAM1, IDH2, IDH3A, IDH3B, IDH3G, IDO1, IFNAR1, IFNB1, IGF1, IGF1R, IGFBP3, IGK, IL17A, IL1A, IL1B, IL1RN, IL2, IL4I1, IL5, IL6, INMT, INS, INSIG1, ISG15, ITGA2B, ITPR1, ITPR3, JAK1, JAK2, JAK3, JMJD6, JUN, KARS1, KCNA5, KDELR1, KDELR2, KDM2A, KDM2B, KISS1, KL, KNG1, KRAS, KRT1, LAMTOR5, LARS1, LCAT, LCK, LCN2, LCN9, LDLR, LHFPL5, LIAS, LIPE, LIPT1, LNPEP, LOX, LPA, LPAR1, LPAR2, LPAR3, LPAR4, LPAR6, LPCAT1, LPCAT2, LPCAT4, LPL, LPO, LSM1, LSM12, LSM2, LSM3, LSM4, LSM5, LSM6, LSM7, LSS, LTA4H, LTB4R2, LTC4S, LY96, LYPLA1, LYZ, MAOA, MAOB, MAP3K8, MAPK1, MAPK10, MAPK14, MAPK3, MAPK8, MAPK9, MARS2, MAT1A, MAT2A, MAT2B, MAVS, MB, MBOAT2, MBOAT4, MDH1, MDH2, MDM2, ME1, MED1, MED15, MED25, MEF2A, MET, METAP2, MIF, MLN, MMP1, MMP13, MMP2, MMP7, MMP9, MOG, MPO, MRI1, MSRA, MT-CYB, MTAP, MTHFD1, MTHFD1L, MTHFR, MTOR, MTR, MUC1, MUC5B, MUTYH, NAA38, NAGA, NAPRT, NAT2, NCOA1, NCOA6, NCOR1, NCOR2, NFAT5, NFATC3, NFE2L2, NFE2L3, NFKB1, NFKBIA, NFKBIB, NGF, NGFR, NMB, NMS, NMT1, NMT2, NOS1, NOS2, NOS3, NPB, NPBWR1, NPBWR2, NPC1L1, NPS, NPSR1, NPW, NPY, NPY1R, NQO1, NR1H2, NR1H3, NR1I2, NR1I3, NT5E, NTF3, NTRK2, NTS, NTSR1, ODC1, OGDH, OGDHL, OPLAH, OPN4, OPRK1, OPRM1, OR1G1, OR6A2, OTC, OXCT1, OXCT2, OXER1, OXSM, P2RY4, PAEP, PAH, PANK1, PANK2, PANK3, PANK4, PAPSS1, PARG, PARP1, PAX4, PCLAF, PCSK1, PCYT2, PDE5A, PDHA1, PDIA3, PDLIM7, PDZD4, PECR, PEMT, PGF, PIGG, PIK3CA, PIK3CB, PIM1, PITPNB, PKIA, PKM, PKN1, PLA2G10, PLA2G1B, PLA2G2A, PLA2G2D, PLA2G2E, PLA2G2F, PLA2G3, PLA2G4A, PLA2G4C, PLA2G4D, PLA2G4E, PLA2G4F, PLA2G5, PLA2G6, PLAAT3, PLAT, PLAU, PLB1, PLBD1, PLCB1, PLCB2, PLCB3, PLCB4, PLD1, PLD2, PLD3, PLD4, PLD6, PLEKHA1, PLIN2, PLN, PLPP6, PMP2, PNLIP, PNMT, PNP, PNPLA8, PNPT1, POMC, PON1, PON2, PON3, PPARA, PPARD, PPARG, PPARGC1A, PPCDC, PPCS, PPIA, PPME1, PPP1R1B, PPP3CA, PPP3CB, PPP3CC, PPP3R1, PPP3R2, PPT1, PPT2, PRB2, PRB3, PRB4, PRDX1, PRDX2, PRDX3, PRDX4, PRDX5, PRDX6, PRKACA, PRKACB, PRKCD, PRKCE, PRKCI, PRKCZ, PRKDC, PRKG1, PRL, PRNP, PRSS1, PSMB11, PSMC6, PSMD13, PSMD14, PTAFR, PTDSS1, PTER, PTGDR2, PTGDS, PTGES, PTGFR, PTGIR, PTGIS, PTGS1, PTGS2, PTH, PTK2, PTPRG, PVR, PXYLP1, PYGL, PYGM, PYY, QRFP, QRFPR, QSOX1, RAB1B, RAN, RARA, RARB, RARG, RB1, RBM28, RBP4, RCVRN, RDH12, RELA, REN, RGS1, RGS10, RGS14, RGS18, RGS4, RGS6, RGS7, RHO, RNASE1, RNASE3, RORA, RORB, RPS27A, RPS6KA1, RPS6KA3, RSF1, RXFP4, RXRA, RYR1, RYR2, RYR3, SAR1A, SCD, SCD5, SCN4A, SCNN1A, SCNN1G, SDHA, SDHB, SDHC, SDHD, SEC11A, SEC11C, SEC14L2, SEC14L3, SELE, SELP, SERPINC1, SERPINE1, SF3B1, SF3B6, SGMS1, SGMS2, SGPL1, SHBG, SHMT1, SIRT1, SLC10A2, SLC13A2, SLC13A3, SLC13A5, SLC16A7, SLC19A1, SLC19A2, SLC19A3, SLC22A1, SLC22A11, SLC22A2, SLC22A5, SLC22A6, SLC22A8, SLC27A1, SLC27A2, SLC27A4, SLC27A6, SLC29A2, SLC29A3, SLC2A1, SLC2A2, SLC3A2, SLC43A1, SLC43A2, SLC5A2, SLC5A6, SLC5A8, SLC6A14, SLC6A15, SLC6A18, SLC6A19, SLC6A3, SLC6A4, SLC7A5, SLC7A8, SLCO1B1, SMPD1, SMPD2, SMPD3, SMPD4, SNRPB, SNRPD2, SOAT1, SOD2, SP7, SPAM1, SPCS1, SPCS2, SPCS3, SQLE, SRC, SRD5A2, SREBF2, SRPK2, SST, STAT1, STAT3, STAT5B, STEAP3, STK17B, STK24, STS, STX8, SUCLA2, SUCLG1, SUCLG2, SULT1A1, SULT1A2, SULT1C3, SULT2B1, TAAR1, TAC1, TACR1, TACR2, TACR3, TAT, TBK1, TBXA2R, TERT, TF, TGOLN2, TGS1, TH, THRB, THTPA, TIMP2, TJP2, TKT, TKTL1, TLR4, TLR5, TMLHE, TNF, TNFRSF10B, TNFRSF11B, TNFSF13B, TOP1, TOP2A, TP53, TPK1, TPO, TRAPPC3, TRH, TRPA1, TRPM8, TRPV1, TRPV3, TSPO, TTR, TYR, UBA52, UBB, UBC, UCK2, UCP2, UGT1A1, UGT1A10, UGT1A4, UGT1A6, UGT1A7, UGT1A8, UGT1A9, UGT2B7, UGT3A1, UPP2, UTS2B, UTS2R, VAMP3, VEGFA, VHL, VLDLR, VNN1, VNN2, XCL1, XCL2, XDH, XPNPEP1, XRN1, YAP1, ZDHHC3
